Gene lists read by software from the paper's tables and supplementary files (Rummagene). Names were converted to human gene symbols, whatever the organism studied; row order is not kept.

Genes (2297): AAMP AASDHPPT ABCB10 ABCD3 ABCF1 ABHD12 ABHD17B ABHD18 ABHD2 ABHD6 ABI1 ACAA1 ACACA ACAP2 ACAP3 ACBD5 ACER3 ACIN1 ACO2 ACOX1 ACSL1 ACSS2 ACTB ACTR1A ACTR2 ACTR3 ACVR1B ADAM10 ADAM15 ADAM9 ADD1 ADK ADNP ADPGK AFF1 AFF4 AFG3L2 AFTPH AGTPBP1 AGTRAP AHCTF1 AHCYL2 AIDA AIMP2 AKAP11 AKAP13 AKAP8 AKAP8L AKIRIN2 AKT2 AKT3 AKTIP ALDH16A1 ALDH3A2 ALDH3B1 ALKBH5 ALMS1 AMD1 AMN1 AMPD2 AMZ2 ANKHD1 ANKLE2 ANKMY1 ANKMY2 ANKRD10 ANKRD11 ANKRD12 ANKRD13D ANKRD17 ANKRD27 ANKRD40 ANO10 ANO6 ANP32B ANP32E ANTXR2 ANXA1 ANXA2 AP1AR AP1S2 AP2A1 AP3B1 AP3D1 AP3M1 AP3M2 AP3S1 AP4S1 AP5Z1 APAF1 APBB1IP APLP2 APTX ARF1 ARF4 ARF6 ARFGAP2 ARFGAP3 ARHGAP15 ARHGAP21 ARHGAP24 ARHGAP25 ARHGAP26 ARHGAP30 ARHGAP35 ARHGAP45 ARID1A ARID1B ARID2 ARID4A ARID4B ARID5A ARIH1 ARL15 ARL3 ARL4A ARL6IP1 ARL6IP6 ARMC10 ARMH1 ARNT ARPC1B ARPC4 ARPC5 ARPC5L ARRB1 ARRB2 ARRDC1 ARRDC2 ARRDC3 ARRDC4 ARSD ARSG ASAH1 ASB7 ASCC3 ASH2L ASXL1 ASXL2 ATAD2B ATF2 ATF4 ATF5 ATF6 ATF7 ATF7IP ATG12 ATG16L2 ATG2A ATG3 ATG4B ATL2 ATM ATOSA ATOSB ATP11A ATP13A3 ATP1A1 ATP1B3 ATP2A2 ATP2B1 ATP2C1 ATP5F1B ATP5F1E ATP5MC2 ATP5ME ATP6V0B ATP6V0D1 ATP6V1A ATP6V1D ATP6V1G1 ATP9B ATPAF2 ATXN1 ATXN2L ATXN3 AUP1 AXIN1 AZI2 AZIN1 B2M B3GALNT2 B4GALT1 BABAM1 BABAM2 BACH1 BACH2 BAG1 BAG6 BAIAP2 BANK1 BANP BARD1 BAZ1B BAZ2A BAZ2B BBIP1 BBS9 BBX BCAS3 BCKDHA BCL10 BCL11A BCL2 BCL2L1 BCL7B BCLAF1 BFAR BHLHE40 BICD2 BICDL1 BICRAL BIRC6 BKGD BLTP2 BLTP3B BLVRB BMAL1 BMP2K BNIP2 BNIP3L BRD10 BRD2 BRD3 BRF1 BRI3 BRMS1L BROX BRPF1 BSDC1 BSG BTD BTG1 BTG2 BTRC BUD31 BZW1 BZW2 C11orf21 C16orf54 C1GALT1 C1orf159 C2CD3 C4orf33 C9orf72 C9orf85 CACUL1 CACYBP CALM1 CALM2 CALM3 CALR CAMK2D CAMK2G CAMK4 CAMKK1 CAMKK2 CAMKMT CAMSAP1 CAMTA1 CAND1 CANX CAP1 CAPN15 CAPN7 CAPNS1 CAPZB CARD19 CARM1 CARNMT1 CARS2 CASK CASP3 CASP8AP2 CASP9 CAST CAT CBFA2T2 CBLB CBLL1 CBX3 CBX4 CBX5 CBX6 CBX7 CC2D1B CCDC12 CCDC134 CCDC159 CCDC174 CCDC18 CCDC186 CCDC47 CCDC59 CCDC66 CCDC9 CCDC90B CCDC91 CCM2 CCND3 CCNG2 CCNI CCNK CCNL1 CCNL2 CCNT1 CCNT2 CCNYL1 CCSER1 CCSER2 CCT3 CCT5 CCT6A CD164 CD55 CD58 CD63 CD68 CD69 CD74 CD82 CDC42EP4 CDC50A CDCA4 CDK12 CDK13 CDK14 CDK16 CDK19 CDK2AP2 CDK5RAP3 CDK9 CDKN2D CDS2 CDV3 CDYL CEBPB CEBPD CEBPG CEMIP2 CENPP CEP135 CEP170 CEP350 CEP57 CEP63 CEP68 CEP95 CERS5 CERT1 CFDP1 CFL1 CGGBP1 CHD1 CHD4 CHD8 CHD9 CHFR CHKA CHKB CHML CHMP4A CHP1 CHST15 CHSY1 CHTOP CIAO1 CIB1 CIRBP CITED2 CKAP2 CLASP1 CLCN6 CLDND1 CLIC4 CLIP4 CLK1 CLK3 CLPTM1 CLPX CLTC CLYBL CMC2 CMIP CNBP CNNM2 CNOT1 CNOT11 CNOT6L CNOT7 CNOT8 CNOT9 CNPY3 COBLL1 COLGALT1 COMMD10 COP1 COPS4 COQ10B COQ2 COQ8A CORO1C CORO7 COTL1 COX20 COX5A COX5B COX7A2L COX8A CPEB2 CPEB4 CPQ CPSF6 CRAMP1 CREB1 CREB3L2 CREBBP CREBRF CREM CRK CRY2 CRYZL1 CSDE1 CSE1L CSNK1D CSNK1G2 CSNK2A1 CTBP1 CTBP2 CTC1 CTCF CTDP1 CTDSP1 CTNNBIP1 CTPS1 CUL3 CUL4A CUTA CYBA CYCS CYLD CYP20A1 CYREN CYTH1 D2HGDH DAG1 DAP3 DAZAP1 DAZAP2 DCAF1 DCAF11 DCAF13 DCAF15 DCAF16 DCAF17 DCAF6 DCAF7 DCBLD1 DCP1A DCP2 DCPH1 DCTN4 DCUN1D2 DCUN1D4 DDB2 DDI2 DDX17 DDX20 DDX39A DDX39B DDX3X DDX42 DDX5 DDX50 DDX54 DDX59 DEAF1 DEDD2 DELE1 DENND1A DENND1B DENND3 DENND4A DENND4B DENND6A DERL2 DESI1 DESI2 DGCR2 DGKE DGKZ DGLUCY DHTKD1 DHX38 DHX8 DHX9 DIAPH2 DIP2A DIP2B DIPK2A DISC1 DLG1 DLGAP4 DMAC2L DMTF1 DMXL1 DNAAF9 DNAJA1 DNAJB11 DNAJB12 DNAJC13 DNAJC16 DNAJC21 DNAJC27 DNAJC3 DNM2 DNPEP DOCK10 DOCK4 DOCK8 DOK3 DOP1B DPM1 DPP9 DPY19L3 DPYD DPYSL2 DRAP1 DRC8 DTWD1 DUSP1 DUSP10 DUSP2 DUSP22 DUSP6 DYM DYRK1A E2F3 EBF1 EDEM1 EDEM3 EEA1 EEF1A1 EEF1B2 EEF1D EEF1G EEPD1 EGLN2 EGR1 EHBP1 EHD1 EIF1 EIF1AX EIF2A EIF2AK3 EIF2S1 EIF2S3 EIF3A EIF3B EIF3D EIF3J EIF4A1 EIF4A3 EIF4B EIF4G1 EIF4G2 EIF4G3 EIF5 EIF5A EIF5B ELF1 ELF2 ELK4 ELL ELL2 ELOC ELP2 EML4 EMSY ENC1 ENGASE ENO1 ENOPH1 ENSA ENY2 EP300 EP400 EPC1 EPC2 EPM2AIP1 EPS15 ERAP1 ERBIN ERC1 ERMAP ERN1 ERP29 ERP44 ESCO1 ESRRA ESYT2 ETF1 ETFDH ETV5 ETV6 EVI5 EVI5L EZH2 FAF1 FAF2 FAM117B FAM120AOS FAM120B FAM168A FAM168B FAM177A1 FAM193A FAM20B FAM219A FAM228B FAM234A FAM53C FAM76A FAM76B FAR1 FARP2 FARS2 FBH1 FBRS FBRSL1 FBXL12 FBXL17 FBXL3 FBXL5 FBXO11 FBXO30 FBXO33 FBXW5 FBXW7 FCHSD2 FDFT1 FDPS FEM1B FEM1C FER FES FGD6 FGFR1OP2 FGGY FHIP1B FHOD1 FLOT1 FNBP1 FNBP4 FNDC3A FNIP1 FNTA FNTB FOSL2 FOXK2 FOXN2 FOXN3 FOXO1 FOXO3 FRYL FTH1 FTL FTO FUBP1 FUS FUT8 FYB1 FZR1 G3BP1 GAA GAB1 GAB2 GABARAP GABARAPL1 GABPA GABPB1 GADD45B GALNS GALNT2 GALNT7 GANC GAPDH GART GATAD2A GATAD2B GBE1 GBF1 GCA GDI2 GDPD5 GFOD1 GGA1 GGNBP2 GHITM GLB1 GLS GLUD1 GLUL GLYR1 GM2A GMDS GMEB2 GMPS GNA12 GNA13 GNAI2 GNAQ GNB1 GNB2 GNB4 GNG5 GNG7 GNL3 GOLGA1 GOLGA2 GOLGA5 GOLGA7 GOLGB1 GOLIM4 GORASP2 GPAT4 GPBP1 GPBP1L1 GPCPD1 GPR132 GPR155 GPSM3 GPX4 GRK3 GRK5 GRK6 GRPEL1 GSK3B GSN GSPT1 GTF2A1 GTF3C1 GTF3C5 GTPBP1 GTPBP2 GUCD1 GUK1 GYS1 GZF1 H6PD HACD2 HACL1 HADHA HADHB HAGH HAPSTR1 HBP1 HCFC1 HCK HDAC1 HDAC4 HDGF HDIP1 HDLBP HEBP1 HECTD1 HELQ HELZ2 HERC3 HERPUD1 HEXIM1 HGSNAT HHEX HIBADH HIF1A HIGD2A HIP1 HIPK1 HIPK3 HIRA HIVEP1 HIVEP2 HIVEP3 HK1 HK2 HLA-B HMBOX1 HMCES HMG20A HMG20B HMGA1 HMGB1 HMGB2 HMGCR HMGN2 HMGN4 HMOX2 HNRNPA0 HNRNPA1 HNRNPA2B1 HNRNPA3 HNRNPAB HNRNPC HNRNPD HNRNPDL HNRNPF HNRNPH1 HNRNPH3 HNRNPK HNRNPL HNRNPR HNRNPUL1 HNRNPUL2 HOOK3 HP1BP3 HPCAL1 HS2ST1 HSD17B12 HSDL2 HSP90AA1 HSP90AB1 HSP90B1 HSPA4 HSPA5 HSPA8 HSPA9 HSPD1 HSPH1 HTT HYCC1 ICAM2 ICE1 IDH3A IDI1 IFFO2 IFI30 IFNAR1 IFNGR1 IFNGR2 IFRD1 IFT20 IFT25 IFT80 IFT88 IGF1R IK IL10RA IL15 ILF2 ILF3 IMMP2L IMMT IMPA2 IMPDH1 ING1 ING3 ING5 INKA2 INPP5A INPP5F INPP5K INSIG1 INTS10 INTS13 INTS3 INTS6 INTS7 INTS9 INVS IP6K1 IPMK IQGAP1 IREB2 IRF1 IRF2 IRF7 IRS2 ISCU ISG20L2 IST1 ITFG2 ITGA4 ITGAX ITPK1 ITPR2 ITPRID2 ITSN1 IVNS1ABP JADE1 JAK1 JAK2 JARID2 JDP2 JMJD1C JMJD6 JOSD1 JUN JUND KANSL1 KANSL1L KANSL2 KANSL3 KAT5 KAT6A KAT6B KAT7 KAT8 KBTBD2 KCNAB2 KCTD12 KCTD7 KCTD9 KDM1B KDM2A KDM3A KDM4A KDM4B KDM4C KDM6A KDM7A KDSR KGD4 KHSRP KIAA0232 KIAA0319L KIF1B KIF27 KIF2A KLF10 KLF11 KLF12 KLF13 KLF2 KLF3 KLF4 KLF6 KLF7 KLHL18 KLHL24 KLHL28 KLHL5 KMT2A KMT2B KMT2C KMT2E KMT5A KMT5B KPNA3 KPNA4 KPNB1 KRAS KRI1 KYAT3 LACTB LAP3 LAPTM4A LAPTM5 LARP1 LARP1B LARP4B LARP7 LASP1 LCOR LCORL LDHA LEMD2 LENG8 LENG9 LEPR LEPROT LETMD1 LFNG LGALS1 LIMD2 LIMS1 LIN52 LIN54 LINS1 LMBR1 LMBRD1 LMNB1 LMO4 LNPEP LONP1 LPCAT3 LPIN2 LPP LPXN LRCH4 LRPPRC LRRC41 LRRFIP1 LRRK2 LRSAM1 LTAP1 LUC7L2 LYRM4 LYSMD3 LYST LYZ M6PR MACO1 MADD MAF1 MAFB MAFG MALT1 MAML1 MAML2 MAML3 MAN1B1 MAN1C1 MAN2A1 MANBA MAP1LC3B MAP2K1 MAP2K3 MAP2K7 MAP3K1 MAP3K14 MAP3K2 MAP3K3 MAP3K8 MAP4 MAP4K4 MAP7D1 MAPK14 MAPK6 MAPK8 MAPK8IP3 MAPKAPK3 MAPKBP1 MARF1 MARK2 MASTL MAT2A MAT2B MAX MAZ MBD1 MBD2 MBD3 MBD4 MBD5 MBD6 MBNL1 MBOAT7 MBTD1 MBTPS1 MCL1 MCMBP MDH1 ME2 MED13L MED25 MED26 MED29 MEF2A MEF2C MEF2D MEGF9 MEMO1 MEPCE METAP1 METRNL METTL25 METTL8 MEX3C MFN2 MFSD11 MFSD12 MFSD8 MGAT1 MGAT5 MGME1 MGRN1 MIA3 MIB1 MICU1 MICU2 MIDN MIER1 MINDY2 MLEC MLF2 MLH1 MLLT10 MLXIP MMP24OS MMS19 MNT MOB1A MOB3A MOB4 MON1B MORC2 MORC3 MORF4L2 MPC1 MPC2 MPDU1 MPHOSPH9 MPP7 MROH1 MRPS18C MRPS28 MRTFA MSH6 MSL2 MTCH2 MTDH MTFR1 MTG1 MTHFD2 MTHFR MTMR12 MTMR14 MTMR4 MUS81 MXD1 MXD4 MXI1 MYADM MYH9 MYL12A MYO9A MYO9B MZF1 N4BP2 NAA35 NAA38 NAA50 NAB1 NABP1 NACA NADK NADK2 NAMPT NANS NAP1L1 NAP1L4 NAPA NARF NASP NBEAL1 NBN NBR1 NCAPD3 NCBP1 NCK1 NCOA2 NCOA3 NCOA5 NCOR2 NDE1 NDEL1 NDRG1 NDST2 NDUFA11 NDUFA6 NDUFAF6 NDUFS1 NDUFS7 NDUFV2 NDUFV3 NEK7 NELFA NF2 NFAT5 NFATC2IP NFATC3 NFE2L1 NFE2L2 NFIL3 NFKB1 NFKB2 NFKBIA NFKBIB NFKBID NFKBIE NFKBIZ NFX1 NFYA NFYC NGDN NHEJ1 NHERF1 NIBAN2 NIFK NINJ1 NIPSNAP2 NIPSNAP3A NKIRAS1 NKTR NME2 NMRAL1 NMT1 NMT2 NOL11 NOL8 NOP14 NOTCH1 NPAT NPC1 NPC2 NPEPL1 NPHP3 NPHP4 NPTN NQO2 NR1D2 NR1H2 NR2C2 NR3C1 NR3C2 NR6A1 NRBP1 NRDC NRIP1 NSD1 NSD2 NSFL1C NSMCE2 NSUN2 NT5C3A NUBP1 NUCKS1 NUCLEOLIN NUDT16 NUDT3 NUFIP2 NUMA1 NUMB NUP62 NUP98 OARD1 OAZ1 ODC1 ODR4 OGA OGDH OGG1 OLA1 OPA3 ORAI1 ORC4 ORMDL1 OS9 OSBP OSBPL10 OSBPL11 OSBPL2 OSBPL3 OSBPL8 OSER1 OSGEP OSTF1 OTUD4 OTUD6B OXNAD1 OXSR1 P4HA1 P4HB PABPC1 PABPN1 PACS1 PACS2 PACSIN2 PAFAH1B1 PAG1 PAICS PAM PAN3 PANK2 PANK3 PAPOLA PAPSS1 PARK7 PARP11 PARP6 PARVB PATL1 PAXBP1 PAXX PBX3 PCBD2 PCBP1 PCBP2 PCF11 PCGF5 PCID2 PCMTD1 PCNP PCNT PCNX4 PDAP1 PDCD10 PDCD6 PDE3B PDE4D PDE7A PDE8A PDGFD PDIA6 PDIK1L PDLIM5 PDLIM7 PDP1 PDS5A PDS5B PEAK1 PEF1 PELI1 PELI2 PER2 PEX1 PFKFB4 PFKL PFN1 PGAM1 PGD PGLS PGP PGRMC2 PHC2 PHC3 PHF1 PHF12 PHF20 PHF21A PHIP PHKB PHKG2 PHLPP1 PHRF1 PHTF2 PI4K2A PI4KA PI4KB PIAS4 PICALM PIGN PIK3CA PIK3CB PIK3R1 PIM1 PIM3 PIP4K2A PIP4P1 PITPNM1 PITRM1 PJA2 PKM PKN2 PKNOX1 PLCB1 PLCD1 PLCG2 PLCL1 PLCL2 PLD3 PLEC PLEKHF2 PLEKHG1 PLEKHG2 PLEKHO2 PLIN3 PLK3 PMS1 PNKD PNN PNPLA2 PNPLA6 PNPLA8 PNRC1 PNRC2 POLD4 POLDIP3 POLE3 POLG POLI POLK POLM POLR1A POLR1D POLR2A POLR3E POR POU2F1 PPCDC PPFIA1 PPIA PPIB PPIP5K2 PPM1A PPM1B PPM1D PPM1K PPM1L PPME1 PPP1CA PPP1CB PPP1R10 PPP1R12B PPP1R15B PPP1R18 PPP1R7 PPP2CA PPP2R1A PPP2R2A PPP2R2D PPP2R3C PPP2R5A PPP2R5C PPP3CA PPP3CC PPP3R1 PPP4R3A PPP4R3B PPP6R1 PPP6R3 PPRC1 PPTC7 PRCC PRCP PRDM10 PRDM2 PRDM4 PRDX1 PRDX6 PREX1 PRIMPOL PRKAB2 PRKACA PRKAR1A PRKCB PRKCSH PRKDC PRKRA PRMT2 PRMT2IP PRMT3 PRORP PRPF40A PRPSAP2 PRR12 PRR13 PRRC2A PRRC2B PRRC2C PSEN1 PSMA5 PSMA7 PSMB1 PSMB3 PSMB8 PSMB9 PSMD13 PSMD2 PSMD8 PSME2 PTBP1 PTBP3 PTCD3 PTEN PTGER2 PTGES3 PTGR3 PTMA PTP4A2 PTPA PTPN12 PTPN18 PTPN2 PTPN23 PTRH2 PTTG1IP PUM2 PUM3 PURB PWWP2A QKI QRICH1 QTGAL QTMAN QTRT2 R3HDM1 RAB10 RAB11FIP1 RAB1A RAB1B RAB2A RAB32 RAB39A RAB40C RAB43 RAB4B RAB5A RAB5B RAB5IF RAB6A RAB8A RABEP2 RABGAP1L RABGEF1 RABL3 RAC1 RAD23B RAD52 RALB RALBP1 RALGDS RALGPS2 RALY RAN RANBP10 RANBP9 RANGAP1 RAP1B RAP1GDS1 RAP2A RAP2B RAPGEF2 RAPGEF6 RARA RASGEF1B RASGRP2 RASSF1 RASSF3 RB1 RBBP4 RBBP6 RBCK1 RBIS RBM14 RBM15 RBM23 RBM26 RBM39 RBM4 RBM48 RBM6 RBMXL1 RBPJ RBX1 RCBTB2 RCL1 RCOR1 RCOR3 REEP3 REL RELB RELCH RELL1 RELT RER1 RERE REST RETREG3 REV1 REV3L RFX1 RFX2 RFX3 RGL1 RGL2 RGS19 RGS2 RHBDF2 RHEB RHOA RHOB RHOG RHOQ RIC1 RICTOR RILPL2 RIN2 RIN3 RIOK3 RIPK1 RIPOR2 RMC1 RMND1 RNASEH1 RNASEK RNASET2 RNF103 RNF111 RNF126 RNF13 RNF130 RNF138 RNF139 RNF146 RNF149 RNF170 RNF19A RNF220 RNF31 RNF34 RNF38 RNF4 RNF44 RNF7 RNGTT RNH1 RNPS1 ROCK1 RPIA RPL10 RPL11 RPL12 RPL13 RPL13A RPL15 RPL18 RPL18A RPL19 RPL22 RPL23A RPL24 RPL27 RPL28 RPL3 RPL34 RPL35 RPL36AL RPL41 RPL7 RPL8 RPL9 RPLP0 RPLP1 RPLP2 RPN2 RPP38 RPRD2 RPS11 RPS12 RPS13 RPS14 RPS17 RPS18 RPS19 RPS2 RPS27A RPS29 RPS3A RPS6KA1 RPS6KA2 RPS6KA5 RPS6KC1 RPS9 RRAGC RRBP1 RRM2B RSBN1 RSBN1L RSF1 RSPRY1 RSRC1 RSRC2 RSRP1 RSU1 RTF1 RTN4 RUBCN RUFY1 RWDD1 RXRA S100PBP SACM1L SACS SAMD4B SAP130 SAP18 SAR1A SARAF SARNP SBF2 SBNO1 SCAF11 SCAF4 SCAF8 SCAMP4 SCAND1 SCLT1 SCLY SCO2 SCYL2 SCYL3 SDCCAG8 SDE2 SDF4 SDHB SEC11A SEC14L1 SEC16A SEC22C SEC23B SEC31A SEC63 SECISBP2 SEH1L SEL1L SELENOF SELENOI SELENOK SELPLG SENP2 SEPTIN10 SEPTIN2 SEPTIN7 SERF2 SERINC5 SERP1 SERPINB1 SERTAD1 SERTAD2 SESN1 SESN3 SESTD1 SET SETBP1 SETD1A SETD1B SETD3 SETD5 SETDB2 SETX SF1 SF3A2 SF3B2 SF3B5 SF3B6 SFPQ SFXN5 SGK1 SGMS1 SGTA SH2B2 SH2B3 SH2D3C SH3GL1 SH3TC1 SHARPIN SHC1 SHLD2 SHOC2 SIAH2 SIN3A SIPA1L1 SIRAL2 SIRT1 SIRT2 SIVA1 SKAP2 SKI SKIL SLAIN2 SLBP SLC12A9 SLC15A3 SLC16A6 SLC17A5 SLC20A1 SLC20A2 SLC22A4 SLC25A13 SLC25A25 SLC25A28 SLC25A29 SLC25A3 SLC25A32 SLC25A33 SLC27A1 SLC30A1 SLC30A5 SLC33A1 SLC35A5 SLC35F5 SLC38A2 SLC39A10 SLC39A6 SLC3A2 SLC43A2 SLC44A1 SLC4A7 SLC66A2 SLC66A3 SLC9D1 SLCO3A1 SLF2 SLMAP SLTM SLX4IP SMAD2 SMAD6 SMARCA2 SMARCA4 SMARCA5 SMARCAL1 SMARCC1 SMARCD2 SMC1A SMC4 SMCHD1 SMCR8 SMG1 SMG7 SMIM14 SMIM7 SMPD4 SMURF1 SMYD3 SNAP29 SNRNP40 SNX13 SNX14 SNX27 SNX3 SNX5 SNX8 SOD2 SON SOS1 SOS2 SP1 SP2 SP3 SP4 SPAG7 SPAG9 SPART SPAST SPATA1 SPATA2L SPCS3 SPEN SPG21 SPIDR SPOP SPPL3 SPSB3 SPTAN1 SPTLC2 SQSTM1 SRCAP SRD5A1 SREBF2 SREK1 SRP54 SRPK2 SRPRA SRRM1 SRRM2 SRSF1 SRSF10 SRSF2 SRSF3 SRSF4 SRSF5 SRSF6 SRSF7 SS18L1 SSBP2 SSBP4 SSH1 ST13 ST3GAL1 ST8SIA4 STAG1 STAG2 STAM2 STARD7 STAT2 STAT3 STAT6 STAU2 STIM1 STIM2 STK10 STK11 STK17A STK24 STK3 STK32C STK35 STK38 STK40 STOM STRADA STRN STRN3 STT3A STT3B STX11 STX4 STX5 STX7 STXBP3 STXBP5 STYX SUCO SUFU SUGT1 SUMO2 SUN2 SUSD6 SVIL SWAP70 SWT1 SYMPK SYNCRIP SYNJ1 SZRD1 TACC3 TADA2A TADA3 TAF10 TAF15 TAF1D TAF4 TAGLN2 TANK TAOK3 TAP1 TARDBP TBC1D14 TBC1D2 TBC1D23 TBC1D5 TBC1D9 TBCB TBL1XR1 TBP TC2N TCAIM TCERG1 TCF25 TCF3 TCF4 TCP1 TCP11L2 TDRD3 TEC TECR TENT4A TENT4B TENT5A TFEB TGFBR1 TGIF1 THAP12 THRAP3 TIAL1 TIGAR TIMM44 TIPARP TIPE1 TLE3 TLE4 TLK1 TLN1 TLR2 TM2D3 TMBIM4 TMBIM6 TMED4 TMED5 TMED7 TMEM11 TMEM127 TMEM131 TMEM165 TMEM170A TMEM170B TMEM179B TMEM192 TMEM243 TMEM245 TMEM259 TMEM267 TMEM43 TMEM50B TMEM59 TMEM87A TMEM87B TMEM91 TMSB10 TMTC2 TMTC4 TMUB2 TMX2 TNFAIP3 TNFAIP8 TNKS TNRC18 TNRC6B TOB1 TOGARAM1 TOLLIP TOM1 TOM1L2 TOMM70 TOP1 TOP2B TOP3A TOR1AIP1 TP53 TP53BP2 TP53INP1 TPCN1 TPD52L2 TPI1 TPK1 TPM3 TPMT TPP2 TPR TPRA1 TPT1 TRA2B TRABD TRAF3 TRAK2 TRAPPC13 TRAPPC8 TRAPPC9 TRIB1 TRIM13 TRIM23 TRIM24 TRIM26 TRIM28 TRIM33 TRIM37 TRIM52 TRIP12 TRIQK TRMT1L TRPM7 TSC22D2 TSLIG1 TSPAN32 TSTD2 TTC19 TTC3 TTC39C TTC7A TTLL4 TTLL5 TTYH2 TTYH3 TUBA1A TUBA1B TUBB TUBB4B TUBGCP2 TUG1 TUT7 TWSG1 TXN TXNDC11 TXNDC16 TXNDC9 TXNL4A TYMP U2AF2 UBAC2 UBALD2 UBAP2 UBAP2L UBE2B UBE2D2 UBE2D3 UBE2E2 UBE2F UBE2I UBE2N UBE2R2 UBE2S UBE2W UBE2Z UBE3A UBE3C UBN1 UBN2 UBP1 UBQLN1 UBR2 UBR3 UBTD1 UBTF UCHL5 UCP2 UFD1 UFSP2 UGP2 ULK4 UMAD1 UNK UPF2 UPF3A UQCR11 UQCRH USB1 USF1 USF2 USF3 USO1 USP1 USP12 USP14 USP15 USP22 USP25 USP28 USP3 USP32 USP34 USP36 USP37 USP42 USP48 USP6NL USP9X USPL1 UTP18 UTP6 UVRAG UVSSA VAMP3 VAPA VAPB VASP VAV3 VCP VCPIP1 VDAC2 VEGFA VEZT VHL VKORC1L1 VMP1 VOPP1 VPS13B VPS13C VPS26A VPS26B VPS26C VPS35 VPS36 VPS37A VPS4A VPS4B VPS52 VRK3 VTI1A WAC WARS2 WASHC4 WASL WBP11 WBP2 WBP4 WDFY2 WDFY3 WDFY4 WDPCP WDR1 WDR19 WDR25 WDR7 WDR70 WDR74 WDR75 WDR81 WDR82 WDR91 WDSUB1 WDTC1 WIPI1 WNK1 WRNIP1 WSB1 WTAP WWP1 XPC XPNPEP3 XPO1 XPO6 XPOT XRCC6 YBX1 YJU2 YME1L1 YPEL5 YTHDF3 YWHAG YWHAH YWHAQ YWHAZ YY1 YY1AP1 ZBED4 ZBED5 ZBTB1 ZBTB11 ZBTB18 ZBTB2 ZBTB20 ZBTB21 ZBTB24 ZBTB25 ZBTB35 ZBTB37 ZBTB4 ZBTB44 ZBTB48 ZBTB5 ZBTB7A ZBTB7B ZC3H15 ZC3H3 ZC3H4 ZC3H7A ZCCHC17 ZCCHC2 ZCCHC24 ZCCHC7 ZCCHC8 ZCWPW1 ZCWPW2 ZDHHC5 ZEB1 ZFAND2A ZFAND3 ZFAND4 ZFAND5 ZFAND6 ZFAT ZFC3H1 ZFP36L1 ZFP36L2 ZFP91 ZFX ZFYVE16 ZHX1 ZKSCAN5 ZMIZ2 ZMPSTE24 ZMYM2 ZMYM5 ZNF143 ZNF148 ZNF160 ZNF18 ZNF217 ZNF236 ZNF25 ZNF263 ZNF276 ZNF277 ZNF292 ZNF3 ZNF302 ZNF318 ZNF335 ZNF384 ZNF397 ZNF407 ZNF438 ZNF44 ZNF460 ZNF487 ZNF557 ZNF564 ZNF592 ZNF627 ZNF654 ZNF655 ZNF7 ZNF706 ZNF787 ZNF804A ZNFX1 ZNRF2 ZRANB3 ZSCAN5A ZSWIM6 ZSWIM7 ZSWIM8 ZXDC ZYX ZZEF1
Column: 42003_2026_10518_MOESM3_ESM.xlsx-Sup_Data5-Unnamed_3

Genes (2299): AAMP AASDHPPT ABCB10 ABCD3 ABCF1 ABHD12 ABHD17B ABHD18 ABHD2 ABHD6 ABI1 ACAA1 ACACA ACAP2 ACAP3 ACBD5 ACER3 ACIN1 ACO2 ACOX1 ACSL1 ACSS2 ACTB ACTR1A ACTR2 ACTR3 ACVR1B ADAM10 ADAM15 ADAM9 ADD1 ADD3 ADK ADNP ADPGK AFF1 AFF4 AFG3L2 AGTPBP1 AGTRAP AHCTF1 AHCYL2 AIDA AIMP2 AKAP11 AKAP13 AKAP8 AKAP8L AKIRIN2 AKT2 AKT3 AKTIP ALDH16A1 ALDH3A2 ALDH3B1 ALKBH5 ALMS1 AMD1 AMN1 AMPD2 AMZ2 ANKHD1 ANKLE2 ANKMY1 ANKMY2 ANKRD10 ANKRD11 ANKRD12 ANKRD13D ANKRD17 ANKRD27 ANKRD40 ANO10 ANO6 ANP32B ANP32E ANTXR2 ANXA2 AP1AR AP1S2 AP2A1 AP3B1 AP3D1 AP3M1 AP3M2 AP3S1 AP4S1 AP5Z1 APAF1 APBB1IP APLP2 APTX ARB2A ARF1 ARF4 ARF6 ARFGAP2 ARFGAP3 ARHGAP15 ARHGAP21 ARHGAP24 ARHGAP26 ARHGAP30 ARHGAP35 ARHGAP45 ARID1A ARID2 ARID4A ARID4B ARID5A ARIH1 ARL15 ARL3 ARL4A ARL6IP1 ARL6IP6 ARMC10 ARMH1 ARNT ARPC1B ARPC4 ARPC5 ARPC5L ARRB1 ARRB2 ARRDC1 ARRDC2 ARRDC3 ARRDC4 ARSD ARSG ASAH1 ASB7 ASCC3 ASH2L ASXL1 ASXL2 ATAD2B ATF2 ATF4 ATF5 ATF6 ATF7 ATF7IP ATG12 ATG16L2 ATG2A ATG3 ATG4B ATG7 ATL2 ATM ATOSA ATOSB ATP11A ATP13A3 ATP1A1 ATP1B3 ATP2A2 ATP2B1 ATP2C1 ATP5F1B ATP5F1E ATP5MC2 ATP5ME ATP6V0B ATP6V0D1 ATP6V1A ATP6V1D ATP6V1G1 ATP9B ATPAF2 ATXN1 ATXN2L ATXN3 AUP1 AUTS2 AXIN1 AZI2 AZIN1 B2M B3GALNT2 B4GALT1 BABAM1 BABAM2 BACH1 BACH2 BAG1 BAG6 BAIAP2 BANK1 BANP BARD1 BAZ1B BAZ2A BAZ2B BBIP1 BBS9 BBX BCAS3 BCKDHA BCL10 BCL11A BCL11B BCL2 BCL2L1 BCL7B BCLAF1 BFAR BHLHE40 BICD2 BICDL1 BICRAL BIRC6 BKGD BLTP2 BLTP3B BLVRB BMAL1 BMP2K BNIP2 BNIP3L BRD10 BRD2 BRD3 BRF1 BRI3 BRMS1L BROX BRPF1 BSDC1 BSG BTD BTG1 BTG2 BTRC BUD31 BZW1 BZW2 C11orf21 C16orf54 C1GALT1 C1orf159 C2CD3 C4orf33 C9orf72 C9orf85 CACUL1 CACYBP CALM1 CALM2 CALM3 CALR CAMK2D CAMK2G CAMK4 CAMKK1 CAMKK2 CAMKMT CAMSAP1 CAMTA1 CAND1 CANX CAP1 CAPN15 CAPN7 CAPNS1 CAPZB CARD19 CARM1 CARNMT1 CARS2 CASK CASP3 CASP8AP2 CASP9 CAST CAT CBFA2T2 CBLB CBLL1 CBX3 CBX4 CBX5 CBX6 CBX7 CC2D1B CCDC12 CCDC134 CCDC159 CCDC174 CCDC18 CCDC186 CCDC47 CCDC59 CCDC66 CCDC9 CCDC90B CCDC91 CCM2 CCND3 CCNG2 CCNI CCNK CCNL1 CCNL2 CCNT1 CCNT2 CCNYL1 CCSER1 CCSER2 CCT3 CCT5 CCT6A CD164 CD55 CD58 CD63 CD68 CD74 CD82 CDC42EP4 CDC50A CDCA4 CDK12 CDK13 CDK14 CDK16 CDK19 CDK2AP2 CDK5RAP3 CDK9 CDKN2D CDS2 CDV3 CDYL CEBPB CEBPD CEBPG CEMIP2 CENPP CEP135 CEP170 CEP350 CEP57 CEP63 CEP68 CEP95 CERS5 CERT1 CFDP1 CFL1 CGGBP1 CHD1 CHD4 CHD8 CHD9 CHFR CHKA CHKB CHML CHMP4A CHP1 CHST15 CHSY1 CHTOP CIAO1 CIB1 CIRBP CITED2 CKAP2 CLASP1 CLCN6 CLDND1 CLEC7A CLIC4 CLIP4 CLK1 CLK3 CLPTM1 CLPX CLTC CLYBL CMC2 CMIP CNBP CNNM2 CNOT1 CNOT11 CNOT2 CNOT6L CNOT7 CNOT8 CNOT9 CNPY3 COBLL1 COLGALT1 COMMD10 COP1 COPS4 COQ10B COQ2 COQ8A CORO1C CORO7 COTL1 COX20 COX5A COX5B COX7A2L COX8A CPEB2 CPEB4 CPNE8 CPPED1 CPQ CPSF6 CPVL CRAMP1 CREB1 CREB3L2 CREBBP CREBRF CREM CRK CRY2 CRYZL1 CSDE1 CSE1L CSNK1D CSNK1G2 CSNK2A1 CTBP1 CTBP2 CTC1 CTCF CTDP1 CTDSP1 CTNNBIP1 CTPS1 CUL3 CUL4A CUTA CYBA CYCS CYLD CYP20A1 CYREN CYTH1 D2HGDH DAG1 DAP3 DAZAP1 DAZAP2 DCAF1 DCAF11 DCAF13 DCAF15 DCAF16 DCAF17 DCAF6 DCAF7 DCBLD1 DCP1A DCP2 DCPH1 DCTN4 DCUN1D2 DCUN1D4 DDB2 DDI2 DDX17 DDX20 DDX39A DDX39B DDX3X DDX42 DDX5 DDX50 DDX54 DDX59 DEAF1 DEDD2 DELE1 DENND1A DENND3 DENND4A DENND4B DENND6A DERL2 DESI1 DESI2 DGCR2 DGKE DGKZ DGLUCY DHTKD1 DHX38 DHX8 DHX9 DIAPH2 DIP2A DIP2B DIPK2A DLG1 DLGAP4 DMAC2L DMTF1 DMXL1 DMXL2 DNAAF9 DNAJA1 DNAJB11 DNAJB12 DNAJC13 DNAJC16 DNAJC21 DNAJC27 DNAJC3 DNM2 DNPEP DOCK4 DOK3 DOP1B DPM1 DPP9 DPY19L3 DPYD DPYSL2 DRAP1 DRC8 DTWD1 DUSP1 DUSP10 DUSP2 DUSP22 DUSP6 DYM DYRK1A E2F3 EBF1 EDEM1 EDEM3 EEA1 EEF1A1 EEF1B2 EEF1D EEF1G EEPD1 EGLN2 EGR1 EHBP1 EHD1 EIF1 EIF1AX EIF2A EIF2AK3 EIF2S1 EIF2S3 EIF3A EIF3B EIF3D EIF3J EIF4A1 EIF4A3 EIF4B EIF4G1 EIF4G2 EIF4G3 EIF5 EIF5A EIF5B ELF1 ELF2 ELK4 ELL ELL2 ELOC ELP2 EML4 EMSY ENC1 ENGASE ENO1 ENOPH1 ENSA ENY2 EP300 EP400 EPC1 EPC2 EPM2AIP1 ERAP1 ERBIN ERMAP ERN1 ERP29 ERP44 ESCO1 ESRRA ESYT2 ETF1 ETFDH ETV5 ETV6 EVI5 EVI5L EXOC4 EXT1 EZH2 FAF2 FAM117B FAM120AOS FAM120B FAM168A FAM168B FAM177A1 FAM193A FAM20B FAM219A FAM228B FAM234A FAM53C FAM76A FAM76B FAR1 FARP2 FARS2 FBH1 FBRS FBRSL1 FBXL12 FBXL17 FBXL3 FBXL5 FBXO11 FBXO30 FBXO33 FBXW5 FBXW7 FCHSD2 FDFT1 FDPS FEM1B FEM1C FER FES FGD6 FGFR1OP2 FGGY FHIP1B FHOD1 FLOT1 FNBP4 FNDC3A FNIP1 FNTA FNTB FOSL2 FOXK2 FOXN2 FOXO1 FOXO3 FOXP1 FRY FRYL FTH1 FTL FTO FUBP1 FUS FUT8 FYB1 FZR1 G3BP1 GAA GAB1 GAB2 GABARAP GABARAPL1 GABPA GABPB1 GADD45B GALNS GALNT2 GANC GAPDH GART GATAD2A GATAD2B GBE1 GBF1 GCA GDI2 GDPD5 GFOD1 GGA1 GGNBP2 GHITM GLB1 GLS GLUD1 GLUL GLYR1 GM2A GMDS GMEB2 GMPS GNA12 GNA13 GNAI2 GNAQ GNB1 GNB2 GNB4 GNG5 GNL3 GOLGA1 GOLGA2 GOLGA5 GOLGA7 GOLGB1 GOLIM4 GORASP2 GPAT4 GPBP1 GPBP1L1 GPCPD1 GPR132 GPR155 GPSM3 GPX4 GRK3 GRK5 GRK6 GRPEL1 GSK3B GSN GSPT1 GTF2A1 GTF3C1 GTF3C5 GTPBP1 GTPBP2 GUCD1 GUK1 GYS1 GZF1 H6PD HACD2 HACL1 HADHA HADHB HAGH HAPSTR1 HBP1 HCFC1 HCK HDAC1 HDAC4 HDGF HDIP1 HDLBP HEBP1 HECTD1 HELQ HELZ2 HERC3 HERPUD1 HEXIM1 HGSNAT HHEX HIBADH HIF1A HIGD2A HIP1 HIPK1 HIPK3 HIRA HIVEP1 HIVEP2 HIVEP3 HK1 HK2 HLA-B HMBOX1 HMCES HMG20A HMG20B HMGA1 HMGB1 HMGB2 HMGCR HMGN2 HMGN4 HMOX2 HNRNPA0 HNRNPA1 HNRNPA2B1 HNRNPA3 HNRNPAB HNRNPC HNRNPD HNRNPDL HNRNPF HNRNPH1 HNRNPH3 HNRNPK HNRNPL HNRNPR HNRNPUL1 HNRNPUL2 HOOK3 HP1BP3 HPCAL1 HS2ST1 HSD17B12 HSDL2 HSP90AA1 HSP90AB1 HSP90B1 HSPA4 HSPA5 HSPA8 HSPA9 HSPD1 HSPH1 HTT HYCC1 ICAM2 ICE1 IDH3A IDI1 IFFO2 IFI30 IFNAR1 IFNGR1 IFNGR2 IFRD1 IFT20 IFT25 IFT80 IFT88 IGF1R IK IKZF1 IL10RA IL15 ILF2 ILF3 IMMP2L IMMT IMPA2 IMPDH1 ING1 ING3 ING5 INKA2 INPP5A INPP5F INPP5K INSIG1 INTS10 INTS13 INTS3 INTS6 INTS7 INTS9 INVS IP6K1 IPMK IQGAP1 IREB2 IRF1 IRF2 IRF7 IRS2 ISCU ISG20L2 IST1 ITFG1 ITFG2 ITGAX ITPK1 ITPR2 ITPRID2 ITSN1 IVNS1ABP JADE1 JAK1 JAK2 JARID2 JDP2 JMJD1C JMJD6 JOSD1 JUN JUND KANSL1 KANSL1L KANSL2 KANSL3 KAT5 KAT6A KAT6B KAT7 KAT8 KBTBD2 KCNAB2 KCTD12 KCTD7 KCTD9 KDM1B KDM2A KDM3A KDM4A KDM4B KDM4C KDM6A KDM7A KDSR KGD4 KHSRP KIAA0232 KIAA0319L KIF1B KIF27 KIF2A KLF10 KLF11 KLF12 KLF13 KLF2 KLF3 KLF4 KLF6 KLF7 KLHL18 KLHL24 KLHL28 KLHL5 KMT2A KMT2B KMT2C KMT2E KMT5A KMT5B KPNA3 KPNA4 KPNB1 KRAS KRI1 KYAT3 KYNU LACTB LAP3 LAPTM4A LAPTM5 LARP1 LARP1B LARP4B LARP7 LASP1 LCOR LCORL LDHA LEMD2 LENG8 LENG9 LEPR LEPROT LETMD1 LFNG LGALS1 LIMD2 LIMS1 LIN52 LIN54 LINS1 LMBR1 LMBRD1 LMNB1 LMO4 LNPEP LONP1 LPCAT3 LPIN2 LPP LPXN LRCH4 LRMDA LRPPRC LRRC41 LRRFIP1 LRRK2 LRSAM1 LTAP1 LUC7L2 LYRM4 LYSMD3 LYST M6PR MACO1 MADD MAF1 MAFB MAFG MALT1 MAML1 MAML2 MAML3 MAN1B1 MAN1C1 MAN2A1 MANBA MAP1LC3B MAP2K1 MAP2K3 MAP2K7 MAP3K1 MAP3K14 MAP3K2 MAP3K3 MAP3K8 MAP4 MAP4K4 MAP7D1 MAPK14 MAPK6 MAPK8 MAPK8IP3 MAPKAPK3 MAPKBP1 MARF1 MARK2 MASTL MAT2A MAT2B MAX MAZ MBD1 MBD2 MBD3 MBD4 MBD5 MBD6 MBNL1 MBOAT7 MBTD1 MBTPS1 MCL1 MCMBP MCTP1 MDH1 ME2 MED13L MED25 MED26 MED29 MEF2A MEF2C MEF2D MEGF9 MEMO1 MEPCE METAP1 METRNL METTL25 METTL8 MEX3C MFN2 MFSD11 MFSD12 MFSD8 MGAT1 MGAT5 MGME1 MGRN1 MIA3 MIB1 MICU1 MICU2 MIDN MIER1 MINDY2 MKLN1 MLEC MLF2 MLH1 MLLT10 MLLT3 MLXIP MMP24OS MMS19 MNT MOB1A MOB3A MOB4 MON1B MORC2 MORC3 MORF4L2 MPC1 MPC2 MPDU1 MPHOSPH9 MPP7 MROH1 MRPS18C MRPS28 MRTFA MSH6 MSL2 MTCH2 MTDH MTFR1 MTG1 MTHFD2 MTHFR MTMR12 MTMR14 MTMR4 MUS81 MXD1 MXD4 MXI1 MYADM MYCBP2 MYH9 MYL12A MYO9A MYO9B MZF1 N4BP2 NAA35 NAA38 NAA50 NAB1 NABP1 NACA NADK NADK2 NAMPT NANS NAP1L1 NAP1L4 NAPA NARF NASP NBEAL1 NBN NBR1 NCALD NCAPD3 NCBP1 NCK1 NCOA1 NCOA2 NCOA3 NCOA5 NCOR2 NDE1 NDEL1 NDRG1 NDST2 NDUFA11 NDUFA6 NDUFAF6 NDUFS1 NDUFS7 NDUFV2 NDUFV3 NEK7 NELFA NF2 NFATC2IP NFATC3 NFE2L1 NFE2L2 NFIL3 NFKB1 NFKB2 NFKBIA NFKBIB NFKBID NFKBIE NFKBIZ NFX1 NFYA NFYC NGDN NHEJ1 NHERF1 NIBAN2 NIFK NINJ1 NIPSNAP2 NIPSNAP3A NKIRAS1 NKTR NME2 NMRAL1 NMT1 NMT2 NOL11 NOL8 NOP14 NOTCH1 NPAT NPC1 NPC2 NPEPL1 NPHP3 NPHP4 NPTN NQO2 NR1D2 NR1H2 NR2C2 NR3C1 NR3C2 NR6A1 NRBP1 NRDC NRIP1 NSD1 NSD2 NSFL1C NSMCE2 NSUN2 NT5C3A NUBP1 NUCKS1 NUCLEOLIN NUDT16 NUDT3 NUFIP2 NUMA1 NUMB NUP62 NUP98 OARD1 OAZ1 ODC1 ODR4 OGA OGDH OGG1 OLA1 OPA3 ORAI1 ORC4 ORMDL1 OS9 OSBP OSBPL10 OSBPL11 OSBPL2 OSBPL3 OSBPL8 OSER1 OSGEP OSTF1 OTUD4 OTUD6B OXNAD1 OXSR1 P4HA1 P4HB PABPC1 PABPN1 PACS1 PACS2 PACSIN2 PAFAH1B1 PAG1 PAICS PANK2 PANK3 PAPOLA PAPSS1 PARK7 PARP11 PARP6 PARVB PATL1 PAXBP1 PAXX PBX3 PCBD2 PCBP1 PCBP2 PCF11 PCGF5 PCID2 PCMTD1 PCNP PCNT PCNX1 PCNX4 PDAP1 PDCD10 PDCD6 PDE3B PDE4D PDE7A PDE8A PDIA6 PDIK1L PDLIM5 PDLIM7 PDP1 PDS5A PDS5B PEAK1 PEF1 PELI1 PELI2 PER2 PEX1 PFKFB4 PFKL PFN1 PGAM1 PGD PGLS PGP PGRMC2 PHC2 PHF1 PHF12 PHF20 PHF21A PHIP PHKB PHKG2 PHLPP1 PHRF1 PHTF2 PI4K2A PI4KA PI4KB PIAS4 PICALM PIGN PIK3CA PIK3CB PIK3R1 PIM1 PIM3 PIP4K2A PIP4P1 PITPNM1 PITRM1 PJA2 PKM PKN2 PKNOX1 PLCB1 PLCD1 PLCG2 PLCL1 PLCL2 PLD3 PLEC PLEKHF2 PLEKHG1 PLEKHG2 PLEKHO2 PLIN3 PLK3 PLXDC2 PMS1 PNKD PNN PNPLA2 PNPLA6 PNPLA8 PNRC1 PNRC2 POLD4 POLDIP3 POLE3 POLG POLI POLK POLM POLR1A POLR1D POLR2A POLR3E POR POU2F1 PPCDC PPFIA1 PPIA PPIB PPIP5K2 PPM1A PPM1B PPM1D PPM1K PPM1L PPME1 PPP1CA PPP1CB PPP1R10 PPP1R12B PPP1R15B PPP1R18 PPP1R7 PPP2CA PPP2R1A PPP2R2A PPP2R2D PPP2R3C PPP2R5A PPP2R5C PPP3CA PPP3CC PPP3R1 PPP4R3A PPP4R3B PPP6R1 PPP6R3 PPRC1 PPTC7 PRCC PRCP PRDM10 PRDM2 PRDM4 PRDX1 PRDX6 PREX1 PRIMPOL PRKAB2 PRKACA PRKAR1A PRKCA PRKCB PRKCSH PRKDC PRKRA PRMT2 PRMT2IP PRMT3 PRORP PRPF40A PRPSAP2 PRR12 PRR13 PRRC2A PRRC2B PRRC2C PSEN1 PSMA5 PSMA7 PSMB1 PSMB3 PSMB8 PSMB9 PSMD13 PSMD2 PSMD8 PSME2 PTBP1 PTBP3 PTCD3 PTEN PTGER2 PTGES3 PTGR3 PTMA PTP4A2 PTPA PTPN12 PTPN18 PTPN2 PTPN23 PTRH2 PTTG1IP PUM2 PUM3 PURB PWWP2A QKI QRICH1 QTGAL QTMAN QTRT2 R3HDM1 RAB10 RAB11FIP1 RAB1A RAB1B RAB2A RAB32 RAB39A RAB40C RAB43 RAB4B RAB5A RAB5B RAB5IF RAB6A RAB8A RABEP2 RABGEF1 RABL3 RAC1 RAD23B RAD51B RAD52 RALB RALBP1 RALGAPA2 RALGDS RALGPS2 RALY RAN RANBP10 RANBP9 RANGAP1 RAP1B RAP2A RAP2B RAPGEF2 RAPGEF6 RARA RASGEF1B RASGRP2 RASSF1 RASSF3 RB1 RBBP4 RBBP6 RBCK1 RBIS RBM14 RBM15 RBM23 RBM39 RBM4 RBM48 RBM6 RBMXL1 RBPJ RBX1 RCBTB2 RCL1 RCOR1 RCOR3 REEP3 REL RELB RELCH RELL1 RELT RER1 RERE REST RETREG3 REV1 REV3L RFX1 RFX2 RFX3 RGL1 RGL2 RGS19 RGS2 RHBDF2 RHEB RHOA RHOB RHOG RHOQ RIC1 RICTOR RILPL2 RIN2 RIOK3 RIPK1 RIPOR2 RMC1 RMND1 RNASEH1 RNASEK RNASET2 RNF103 RNF111 RNF126 RNF13 RNF130 RNF138 RNF139 RNF144B RNF146 RNF149 RNF170 RNF19A RNF220 RNF31 RNF34 RNF38 RNF4 RNF44 RNF7 RNGTT RNH1 RNPS1 ROCK1 RPIA RPL12 RPL13A RPL15 RPL18 RPL18A RPL22 RPL23A RPL24 RPL27 RPL28 RPL3 RPL35 RPL36AL RPL41 RPL7 RPL8 RPL9 RPLP0 RPLP2 RPN2 RPP38 RPRD2 RPS11 RPS12 RPS13 RPS14 RPS17 RPS19 RPS2 RPS27A RPS29 RPS3A RPS6KA1 RPS6KA2 RPS6KA5 RPS6KC1 RPS9 RRAGC RRBP1 RRM2B RSBN1 RSBN1L RSF1 RSPRY1 RSRC1 RSRC2 RSRP1 RSU1 RTF1 RTN4 RUBCN RUFY1 RWDD1 RXRA S100PBP SACM1L SACS SAMD4B SAP130 SAP18 SAR1A SARAF SARNP SBF2 SBNO1 SCAF11 SCAF4 SCAF8 SCAMP4 SCAND1 SCLT1 SCLY SCO2 SCYL2 SCYL3 SDCCAG8 SDE2 SDF4 SDHB SEC11A SEC14L1 SEC16A SEC22C SEC23B SEC31A SEC63 SECISBP2 SEH1L SEL1L SELENOF SELENOI SELENOK SELPLG SENP2 SEPTIN10 SEPTIN2 SEPTIN7 SERF2 SERINC5 SERP1 SERPINB1 SERTAD1 SERTAD2 SESN1 SESN3 SESTD1 SET SETBP1 SETD1A SETD1B SETD3 SETD5 SETDB2 SETX SF1 SF3A2 SF3B2 SF3B5 SF3B6 SFPQ SFXN5 SGK1 SGMS1 SGTA SH2B2 SH2B3 SH2D3C SH3GL1 SH3TC1 SHARPIN SHC1 SHLD2 SHOC2 SIAH2 SIN3A SIPA1L1 SIRAL2 SIRT1 SIRT2 SIVA1 SKAP2 SKI SKIL SLAIN2 SLBP SLC12A9 SLC15A3 SLC16A6 SLC17A5 SLC20A1 SLC20A2 SLC22A4 SLC25A13 SLC25A25 SLC25A28 SLC25A29 SLC25A3 SLC25A32 SLC25A33 SLC27A1 SLC30A1 SLC30A5 SLC33A1 SLC35A5 SLC35F5 SLC38A2 SLC39A10 SLC39A6 SLC3A2 SLC43A2 SLC44A1 SLC4A7 SLC66A2 SLC66A3 SLC9D1 SLCO3A1 SLF2 SLMAP SLTM SLX4IP SMAD2 SMAD6 SMARCA2 SMARCA4 SMARCA5 SMARCAL1 SMARCC1 SMARCD2 SMC1A SMC4 SMCHD1 SMCR8 SMG1 SMG7 SMIM14 SMIM7 SMPD4 SMURF1 SNAP29 SNRNP40 SNX13 SNX14 SNX27 SNX3 SNX5 SNX8 SOD2 SON SOS1 SP1 SP2 SP3 SP4 SPAG7 SPAG9 SPART SPAST SPATA1 SPATA2L SPCS3 SPEN SPG21 SPIDR SPOP SPPL3 SPSB3 SPTAN1 SPTLC2 SQSTM1 SRCAP SRD5A1 SREBF2 SREK1 SRP54 SRPK2 SRPRA SRRM1 SRRM2 SRSF1 SRSF10 SRSF2 SRSF3 SRSF4 SRSF5 SRSF6 SRSF7 SS18L1 SSBP2 SSBP4 SSH1 ST13 ST3GAL1 ST6GALNAC3 ST8SIA4 STAG1 STAG2 STAM2 STARD7 STAT2 STAT3 STAT6 STAU2 STIM1 STIM2 STK10 STK11 STK17A STK24 STK3 STK32C STK35 STK40 STOM STRADA STRN STRN3 STT3A STT3B STX11 STX4 STX5 STX7 STXBP3 STXBP5 STYX SUCO SUFU SUGT1 SUMF1 SUMO2 SUN2 SUSD6 SVIL SWAP70 SWT1 SYMPK SYNCRIP SYNJ1 SZRD1 TACC3 TADA2A TADA3 TAF10 TAF15 TAF1D TAF4 TAGLN2 TANK TAOK3 TAP1 TARDBP TBC1D14 TBC1D2 TBC1D23 TBC1D5 TBC1D9 TBCB TBL1XR1 TBP TCAIM TCERG1 TCF25 TCF3 TCF4 TCP1 TCP11L2 TDRD3 TEC TECR TENT4A TENT4B TENT5A TET2 TEX14 TFEB TGFBR1 TGIF1 THAP12 THRAP3 TIAL1 TIGAR TIMM44 TIPARP TIPE1 TLE3 TLE4 TLN1 TLR2 TM2D3 TMBIM4 TMBIM6 TMED4 TMED5 TMED7 TMEM11 TMEM127 TMEM131 TMEM131L TMEM165 TMEM170A TMEM170B TMEM179B TMEM192 TMEM243 TMEM245 TMEM259 TMEM267 TMEM43 TMEM50B TMEM59 TMEM87A TMEM87B TMEM91 TMSB10 TMTC2 TMTC4 TMUB2 TMX2 TNFAIP3 TNFAIP8 TNKS TNRC18 TNRC6B TOB1 TOGARAM1 TOLLIP TOM1 TOM1L2 TOMM70 TOP1 TOP2B TOP3A TOR1AIP1 TP53 TP53BP2 TP53INP1 TPCN1 TPD52 TPD52L2 TPI1 TPK1 TPM3 TPMT TPP2 TPR TPRA1 TPT1 TRA2B TRABD TRAF3 TRAK2 TRAPPC13 TRAPPC8 TRAPPC9 TRIB1 TRIM13 TRIM23 TRIM24 TRIM26 TRIM28 TRIM33 TRIM37 TRIM52 TRIP12 TRIQK TRMT1L TRPM7 TRPS1 TSC22D2 TSLIG1 TSPAN32 TSTD2 TTC19 TTC3 TTC39C TTC7A TTLL4 TTLL5 TTYH2 TTYH3 TUBA1A TUBA1B TUBB TUBB4B TUBGCP2 TUG1 TUT7 TWSG1 TXN TXNDC11 TXNDC16 TXNDC9 TXNL4A TYMP U2AF2 UBAC2 UBALD2 UBAP2 UBAP2L UBE2B UBE2D2 UBE2D3 UBE2E2 UBE2F UBE2I UBE2N UBE2R2 UBE2S UBE2W UBE2Z UBE3A UBE3C UBN1 UBN2 UBP1 UBQLN1 UBR2 UBR3 UBTD1 UBTF UCHL5 UCP2 UFD1 UFSP2 UGP2 ULK4 UMAD1 UNK UPF2 UPF3A UQCR11 UQCRH USB1 USF1 USF2 USF3 USO1 USP1 USP12 USP14 USP15 USP22 USP25 USP28 USP3 USP32 USP34 USP36 USP37 USP42 USP48 USP6NL USP9X USPL1 UTP18 UTP6 UVRAG UVSSA VAMP3 VAPA VAPB VASP VAV3 VCAN VCP VCPIP1 VDAC2 VEGFA VEZT VHL VKORC1L1 VMP1 VOPP1 VPS13B VPS13C VPS26A VPS26B VPS26C VPS35 VPS36 VPS37A VPS4A VPS4B VPS52 VPS8 VRK3 VTI1A WAC WARS2 WASHC4 WASL WBP11 WBP2 WBP4 WDFY2 WDFY3 WDFY4 WDPCP WDR1 WDR19 WDR25 WDR7 WDR70 WDR74 WDR75 WDR81 WDR82 WDR91 WDSUB1 WDTC1 WIPI1 WNK1 WRNIP1 WSB1 WTAP WWP1 XPC XPNPEP3 XPO1 XPO6 XPOT XRCC6 YBX1 YJU2 YME1L1 YPEL5 YTHDF3 YWHAG YWHAH YWHAQ YWHAZ YY1 YY1AP1 ZBED4 ZBED5 ZBTB1 ZBTB11 ZBTB18 ZBTB2 ZBTB20 ZBTB21 ZBTB24 ZBTB25 ZBTB35 ZBTB37 ZBTB4 ZBTB44 ZBTB48 ZBTB5 ZBTB7A ZBTB7B ZC3H15 ZC3H3 ZC3H4 ZC3H7A ZCCHC17 ZCCHC2 ZCCHC24 ZCCHC7 ZCCHC8 ZCWPW1 ZCWPW2 ZDHHC5 ZEB1 ZFAND2A ZFAND3 ZFAND4 ZFAND5 ZFAND6 ZFAT ZFC3H1 ZFP36L1 ZFP36L2 ZFP91 ZFX ZFYVE16 ZHX1 ZKSCAN5 ZMIZ2 ZMPSTE24 ZMYM2 ZMYM5 ZNF143 ZNF148 ZNF160 ZNF18 ZNF217 ZNF236 ZNF25 ZNF263 ZNF276 ZNF277 ZNF292 ZNF3 ZNF302 ZNF318 ZNF335 ZNF384 ZNF397 ZNF407 ZNF438 ZNF44 ZNF460 ZNF487 ZNF557 ZNF564 ZNF592 ZNF609 ZNF627 ZNF654 ZNF655 ZNF7 ZNF706 ZNF787 ZNF804A ZNFX1 ZNRF2 ZRANB3 ZSCAN5A ZSWIM6 ZSWIM7 ZSWIM8 ZXDC ZYX ZZEF1
Column: 42003_2026_10518_MOESM3_ESM.xlsx-Sup_Data6-Unnamed_1

Paper: PMC13649784 (part 1 of 2)
